Paper: PMC11379561
Gene lists read by software from the paper's tables and supplementary files (Rummagene). Names were converted to human gene symbols, whatever the organism studied; row order is not kept.

Column: main.nxml-Table_4-Hypothesis
Genes (5): H1-4, H1-5, H1-1, H1-2, H1-3
